Paper: PMC13531435
Source: Rummagene, which extracts columns of genes from supplementary tables. Genes are given as human symbols even where the study used another organism, and not in the table's order.

Column: v1.xml-Table_1-Gene; CPT-9999-0-s002.xlsx-SLC-Unnamed_0
Genes (109): SLC17A5, SLC25A35, SLC39A1, SLC38A9, SLC25A3, SLC22A11, SLC39A8, SLC25A1, SLC25A37, SLC38A2, SLC22A3, SLC38A10, SLC22A5, SLC13A4, SLC3A2, SLC35B1, SLC26A6, SLC5A6, SLC5A3, SLC16A4, SLC1A3, SLC31A1, SLCO2A1, SLC25A28, SLC25A25, SLC2A1, SLC26A2, SLC6A6, SLC25A44, SLC33A1, SLCO2B1, SLC7A5, SLC35A5, SLC16A5, SLC25A5, SLC6A2, SLC9A8, SLC39A13, SLC35E2B, SLC25A13, SLC41A2, SLC2A8, SLC7A4, SLC12A9, SLC22A23, SLC11A2, SLC35C1, SLC19A2, SLC20A1, SLC9A1, SLC19A3, SLC29A3, SLC38A1, SLC18B1, SLC15A3, SLC35H1, SLC40A1, SLC29A1, SLC25A34, SLC7A1, SLC6A8, SLC37A3, SLC20A2, SLC39A6, SLC25A46, SLC25A39, SLC66A1, SLC30A2, SLC16A2, SLC35A3, SLC30A7, SLC44A2, SLC35F2, SLC45A4, SLC26A11, SLC37A1, SLC26A7, SLC25A36, SLC39A9, SLC39A10, SLC23A2, SLC25A11, SLC2A3, SLC30A6, SLC25A16, SLC7A2, SLC30A1, SLC6A4, SLC43A2, SLC16A3, SLC35F5, SLC38A7, SLC8B1, SLC30A9, SLC10A3, SLC35B3, SLC13A3, SLC1A5, SLC52A1, SLC30A5, SLC12A4, SLC49A4, SLC35B4, SLC44A1, SLC4A1AP, SLC35E1, SLC35F6, SLC4A2, SLC7A8

Column: v1.xml-Table_1-Protein_name
Genes (47): SLC22A5, SLC30A6, SLC23A2, SLC30A9, SLC44A2, SLC35H1, SLCO2A1, SLC25A36, SLC38A7, SLC19A3, SLC39A13, SLC45A4, SLC30A2, SLC29A3, SLC39A1, SLC26A2, SLC44A1, SLC5A6, SLC5A3, SLC49A4, SLC38A9, SLC38A10, SLC25A11, SLC2A1, SLC12A4, SLC1A5, SLC16A2, SLC25A5, SLC8B1, SLC30A7, SLC43A2, SLC29A1, SLC9A1, SLC6A4, SLC30A1, SLC35C1, SLC39A9, SLC19A2, SLC30A5, SLCO2B1, SLC35B3, SLC9A8, SLC39A10, SLC2A3, SLC18B1, SLC52A1, SLC15A3

Column: v1.xml-Table_2-Gene
Genes (23): ABCA8, ABCE1, ABCC3, ABCB7, ABCB8, ABCB6, ABCD1, ABCD3, ABCA2, ABCA3, ABCB10, ABCF3, ABCC5, ABCA1, ABCG1, ABCA5, ABCB1, ABCC2, ABCC10, ABCA7, ABCG2, ABCD4, ABCF2

Column: v1.xml-Table_2-Protein_name
Genes (11): ABCF2, ABCD3, ABCC3, ABCB7, ABCA2, ABCG2, ABCG1, ABCB8, ABCE1, ABCD1, ABCC5

Column: CPT-9999-0-s002.xlsx-ABC-Unnamed_0
Genes (24): ABCG1, ABCA1, ABCA8, ABCB8, ABCA5, ABCG2, ABCB6, ABCF3, ABCC5, ABCC2, ABCC3, ABCB7, ABCA2, ABCD4, ABCA3, ABCB10, ABCB1, ABCD1, ABCF2, ABCE1, ABCB9, ABCC10, ABCD3, ABCA7
